Paper: PMC9681910
Gene lists read by software from the paper's tables and supplementary files (Rummagene). Names were converted to human gene symbols, whatever the organism studied; row order is not kept.

Column: fpsyt-13-1063489.pdf-4-GSK3B
Genes (8): TP53 PRKCA NOS3 MMP9 ESR1 PTGS2 SLC6A4 CASP3

Column: fpsyt-13-1063489.nxml--Targets
Caption: interactions. The docking results of binding affinity and detailed compound-target interactions are presented in **Table 4**  The binding ability of active compounds to core targetsGSK3BPTGS2NOS3PRKCASLC6A4ESR1MMP9TP53CASP3CREB1
Genes (10): CREB1 NOS3 ESR1 CASP3 GSK3B TP53 SLC6A4 SLC6A3 PTGS2 MMP9

Column: fpsyt-13-1063489.nxml--Target
Genes (10): MMP9 CASP3 PTGS2 NOS3 ESR1 SLC6A4 TP53 PRKCA CREB1 GSK3B
